Gene lists read by software from the paper's tables and supplementary files (Rummagene). Names were converted to human gene symbols, whatever the organism studied; row order is not kept.

Genes (7): EGF IL4 IGF1 IL10 CXCL8 IL6 IL13
Column: 13104_2022_6166_MOESM1_ESM.docx-0-cytokine
Caption: The results of the ELISA test revealed that the concentration of cytokines, either anti-inflammatory (IL-**1**)  Additional file 1: Table S1. Concentration of cytokine and growth factors in Autologous conditioned serum

Paper: PMC9373483
